Paper: PMC8629385 (part 1 of 2)
Gene lists read by software from the paper's tables and supplementary files (Rummagene). Names were converted to human gene symbols, whatever the organism studied; row order is not kept.

Column: pgen.1009910.s028.xlsx-S12_Table-Unnamed_1
Caption: selective sweep signals in Tongcheng and Landrace pigs, respectively (Figs 5D and S14, and **S12 Table**)  Genes that are in genomic regions with putative selective sweep signals in Tongcheng and Landrace pigs.(XLSX)  Click here for additional data file
Genes (697): ABCB11, ABHD12B, ABHD2, ABTB1, ACER3, ACOXL, ACSF3, ACVR1B, ACVR1C, ADAMTS17, ADAMTS9, ADAMTSL1, ADCY3, ADCY9, ADCYAP1, ADO, ADTRP, AGPS, AIRIM, AKAP19, AKAP8, AKAP8L, AKAP9, AKR1D1, ALB, ALDH1A2, ALS2, AMBN, AMTN, ANKAR, ANKDD1A, ANKIB1, ANKRD44, ANPEP, AOX1, AP3S2, AP5M1, APLF, APOD, AQP3, AQR, ARFGAP1, ARHGEF3, ARHGEF5, ARID5A, ARIH1, ARL10, ARMC10, ARRDC2, ASAP2, ASNSD1, ASPN, ASPRV1, ASS1, ASTN1, ATG101, ATP10A, ATP10D, ATP2B1, ATP5F1A, ATP8B3, B3GNT8, B9D2, BAZ2B, BBS5, BBX, BCL2L11, BCL7C, BICD1, BICD2, BICDL2, BRD4, BTBD7, C16orf90, C18orf63, C1orf185, C2orf69, C3orf70, C8A, CA12, CA13, CABS1, CACNA2D1, CACNA2D3, CALCRL, CAP2, CARD19, CASP10, CASP8, CATSPERD, CCDC127, CCDC148, CCDC172, CCDC181, CCDC186, CCDC97, CCER1, CCSER2, CD247, CD34, CDCA8, CDH15, CDK15, CDKL1, CDYL, CEP128, CEP152, CERKL, CETN1, CFAP210, CFLAR, CHD6, CHPF2, CHRNA4, CIC, CILP, CLDN1, CLDN16, CLDN6, CLDN9, CLK1, CLPX, CLTB, CLUL1, CNDP1, CNGB3, CNOT2, CNP, CNRIP1, CNST, CNTLN, COL3A1, COL5A2, COLEC12, COMMD8, COP1, COQ8B, CPE, CPSF6, CRAMP1, CREG1, CSN1S1, CSN2, CSN3, CTF1, CTTNBP2, CTXN2, CYB5A, CYP19A1, CYP2F1, CYTIP, DAAM1, DAB2, DAPK2, DAPL1, DCAF16, DCAF6, DCC, DCK, DCTD, DDX49, DEDD2, DEF8, DGKQ, DHRS9, DIPK1C, DIRAS1, DLG5, DLL3, DMAC2, DMWD, DMXL2, DNAH7, DNAJB5, DNAJB9, DNAJC10, DOCK2, DOK6, DPH6, DPP10, DPP4, DPT, DPY19L4, DRC4, DTNBP1, DUSP10, DYSF, ECM2, EDNRB, EGLN2, EGR2, EID1, EID2, EIF5A2, EML2, ENAM, ENOSF1, EPHA10, EPHX3, EPS8, EPYC, ERBB4, ERC2, ERCC1, ERCC2, ERF, ERI1, ERICH4, ERICH5, ERMP1, EXOC2, EXOC5, EXOC6, EXOSC5, FAF2, FAHD1, FAM184B, FAM219A, FAM221B, FAM227B, FAM78B, FANCA, FANCI, FAP, FBXL13, FBXL19, FBXO15, FBXO46, FBXO48, FGD3, FGD4, FMC1, FNDC3B, FNIP2, FOXQ1, FREM3, FRS2, FRYL, FSTL5, FYB2, FYN, GABPB1, GABRB1, GAK, GALK2, GALNT1, GALNT13, GARIN3, GASK1B, GCG, GFRA1, GIPR, GJD2, GLDN, GLG1, GLI3, GLRB, GMFG, GNAI1, GNAT3, GPD2, GPHB5, GPR161, GRB10, GRHL2, GRIA2, GRK5, GRSF1, GSK3B, GUCY1A1, GUCY1B1, GULP1, H2AJ, HACD3, HAGH, HAUS6, HAVCR2, HCFC1R1, HDC, HECW2, HERC1, HGF, HIGD2A, HSPBAP1, HTD2, HYCC2, IARS1, IDUA, IFT38, IGDCC3, IGDCC4, IL17RD, IL1RAP, IMPDH1, INO80D, INSM2, INSYN2B, INTS14, IRF4, ISM1, ITGA4, ITGB1BP1, JARID2, JCHAIN, JPT2, KANK1, KCNH5, KCNH7, KCNN1, KDM1B, KDM8, KDSR, KIF13A, KIF18A, KIF7, KIF9, KLC3, KLF13, KLHL18, KLHL23, KLHL41, LACTB, LAMA3, LEMD3, LGALS13, LMO3, LONP1, LPGAT1, LPP, LRAT, LRBA, LRFN1, LRMDA, LRRC14B, LRRC69, LSAMP, LTBP4, LURAP1L, LYN, MAEA, MAGEL2, MAGI1, MAIP1, MAP3K20, MAP4K5, MAPK8IP3, MAPKAP1, MAPRE2, MATN2, MC1R, MC4R, MED7, MEGF8, MEIOB, MEIOSIN, METTL15, MGLL, MISP, MITF, MLKL, MLLT3, MMP16, MMP25, MPDZ, MPP4, MSRB1, MSTN, MTFMT, MYEF2, MYO3B, MYOG, MZB1, NAA60, NAGK, NAP1L1, NAPEPLD, NCALD, NCAPG, NCOA1, NDEL1, NDN, NDUFV3, NEK6, NEURL3, NGRN, NIF3L1, NINJ1, NKIRAS2, NKX1-1, NLRC3, NOA1, NOBOX, NOD1, NOL4, NOL8, NOTCH3, NPR2, NPSR1, NR4A1, NR4A2, NR6A1, NRG4, NRTN, NSMCE1, NUMBL, OCA2, ODAD4, ODAM, OGN, OLFML2A, OMD, OR2C1, ORAI3, ORC2, OSGEPL1, OSTF1, OTUD7A, P3H2, PAF1, PAFAH1B3, PAIP2, PALM, PAPPA2, PARP16, PC, PCBP1, PCDH9, PCSK6, PDCD1LG2, PDCD6, PDCD7, PDGFC, PDGFRA, PDPR, PEX11A, PGAP1, PGM5, PHC3, PHF14, PHF19, PHF2, PHF24, PHOSPHO2, PIF1, PIGN, PIGU, PIP4K2A, PIP5K1B, PITX2, PKNOX1, PKP4, PLBD1, PLCL1, PLEKHG2, PLEKHM3, PLEKHO2, PLIN1, PMAIP1, PMS1, PODXL2, POGK, POLG, POLR1G, POLR2B, POU2F1, PPFIA4, PPID, PPP1R12B, PPP1R13L, PPP1R1C, PPP2R5E, PRKAA2, PRKCI, PRR16, PRR19, PRR22, PRRT4, PSMB2, PSMB7, PSMD5, PSTPIP1, PSTPIP2, PTDSS1, PTGR3, PTPRD, PTPRZ1, PURG, PXK, PYGL, QPCTL, RAB8B, RALGAPA1, RAPGEF4, RASAL2, RASAL3, RASEF, RASGRP1, RBM46, RBMS1, RC3H2, RCE1, RCN2, RCSD1, RESF1, REST, REXO1, RFWD3, RHOJ, RIC1, RLBP1, RNF13, ROCK1, RORB, RPL30, RPS16, RPS27L, RRAGA, RSPH6A, RUFY3, RXFP1, RXRG, SATB2, SCAPER, SCN3A, SDHA, SELENOV, SEMA3C, SEMA3E, SESTD1, SETD1A, SGTA, SHQ1, SI, SIPA1L2, SIX5, SLC12A1, SLC16A1, SLC19A2, SLC23A1, SLC24A1, SLC24A2, SLC24A5, SLC25A13, SLC26A1, SLC26A6, SLC26A7, SLC27A2, SLC2A2, SLC35F4, SLC39A3, SLC40A1, SLC49A4, SLC4A10, SLC4A4, SLC8A1, SLCO2A1, SLX4, SMARCA2, SMARCA5, SMARCAL1, SMARCD3, SMCO3, SND1, SNRPA, SPAG8, SPATA2L, SPATA31G1, SPDL1, SPG21, SPIDR, SPIRE2, SPRED1, STAG1, STATH, STK3, STK39, STRADB, STRBP, SULT2A1, SUPT5H, SUSD3, SYNE2, SYT1, TADA1, TAMALIN, TANC1, TASP1, TBC1D2, TBX19, TCF25, TCF4, TFAP2E, TFB2M, TFPI, TFRC, TGFB1, THAP5, THOC1, THOC6, TICRR, TIGD7, TIMM21, TIMM50, TIPRL, TLE1, TLN2, TMCO1, TMCO5A, TMEM129, TMEM144, TMEM145, TMEM175, TMEM183A, TMEM207, TMEM237, TMEM252, TMEM260, TMEM266, TMEM68, TMEM87A, TMEM89, TMEM8B, TMPRSS11B, TMX3, TNFRSF11A, TNFRSF12A, TNIK, TOX, TP63, TPMT, TPRG1, TRA2B, TRIM24, TRIQK, TRPS1, TSHZ1, TSLIG3B, TSPAN3, TSPEAR, TTC12, TTL, TYMS, TYRP1, TYW5, UBA6, UBAP1L, UBE2H, UBN2, UCK2, UCN2, UPF1, UQCRC1, USP14, USP3, UTP3, UVSSA, VCAN, VCP, VEGFC, VPS13C, VPS39, VPS8, VPS9D1, WAC, WDR4, WDR93, WIF1, WNK2, WNT5A, WWC2, XIRP2, YES1, ZBTB10, ZBTB26, ZBTB6, ZC3H6, ZFP36, ZNF174, ZNF200, ZNF205, ZNF226, ZNF227, ZNF235, ZNF263, ZNF276, ZNF385C, ZNF407, ZNF484, ZNF526, ZNF532, ZNF613, ZNF614, ZNF638, ZNF710, ZNF770, ZNF804A, ZNRF3

Column: pgen.1009910.s024.xlsx-S8_Table-Unnamed_2
Caption: genes (DEGs) between Landrace and Tongcheng pigs at each phase, termed Type 1 DEGs (**S8 Table**)  Type 1 DEGs.(XLSX)  Click here for additional data file
Genes (1131): ABCB8, ABCB9, ABCC3, ABHD17C, ABR, ABTB1, ACADL, ACADM, ACAT1, ACBD7, ACOT13, ACOT9, ACP5, ACSM3, ADAM12, ADAM23, ADAM33, ADAM8, ADAMTS1, ADAMTS14, ADAMTS2, ADAMTS4, ADAMTS8, ADAMTSL2, ADAP1, ADARB1, ADCY6, ADGRA2, ADGRE5, ADIPOQ, ADIRF, ADORA3, ADRA2A, AEBP1, AGFG2, AIMP2, AKAP12, AKNA, AKR1D1, ALAS2, ALB, ALDH18A1, ALDH1L1, ALDH3A1, ALOX12B, ALOX5AP, ALPL, AMPD2, AMPD3, AMZ1, ANKRD40CL, ANKRD6, ANKRD61, ANO3, AOAH, AOX1, AP1S2, AP5B1, AP5Z1, APAF1, APCDD1, APOE, APOLD1, APOO, AQP3, AQP4, AQP9, AR, ARFGEF3, ARG1, ARHGAP23, ARHGAP30, ARHGAP35, ARHGAP4, ARHGEF37, ARID3C, ARL14EPL, ARL15, ARL4C, ARMCX1, ARSA, ARSG, ARSI, ART1, ART3, ASB18, ASIC3, ASPHD2, ASPM, ASXL3, ATP2A1, ATP5IF1, ATP5ME, ATP5MK, ATP5PB, ATP5PF, ATP5PO, ATRNL1, B2M, B3GALT1, B4GALT5, BAALC, BARX2, BCAS1, BCL2L14, BCL2L15, BCL9L, BCORL1, BDKRB2, BDP1, BEX1, BEX4, BGN, BMP2, BST2, C10orf105, C11orf71, C1QA, C1QB, C1QC, C1QL4, C1QTNF6, C1orf210, C20orf96, C2CD3, C3, C3orf18, C5AR1, CA2, CACNA1G, CACNG4, CACNG5, CACNG8, CALHM2, CALML5, CAMK1G, CAMKK1, CAPG, CAPN11, CARD11, CARHSP1, CASP10, CASQ1, CCDC107, CCDC112, CCDC125, CCDC138, CCDC18, CCDC34, CCDC39, CCDC68, CCDC69, CCDC89, CCKAR, CCL21, CCL22, CCL26, CCL5, CCN1, CCN2, CCR1, CCR5, CCSER1, CD163, CD209, CD48, CD68, CD86, CDCA2, CDH1, CDH12, CDHR1, CDK15, CDK5R1, CDKN2C, CEACAM16, CEBPA, CEL, CENPM, CENPS, CENPU, CEP126, CEP170B, CEP290, CEP83, CEP85L, CER1, CES3, CETN3, CFAP20DC, CFAP210, CFAP46, CFAP97D1, CHD9, CHGB, CHL1, CHMP4C, CHP2, CHPF2, CHRDL2, CHRM2, CHRNA10, CHRNA3, CHRNG, CIAO2A, CIBAR2, CIC, CIDEC, CIRSR, CIT, CITED1, CKAP4, CKB, CLCA2, CLDN1, CLDN19, CLEC2B, CLMN, CLSTN3, CMKLR1, CMPK2, CMSS1, CNMD, CNN1, CNTN2, COL11A2, COL13A1, COL16A1, COL1A1, COL28A1, COL2A1, COL5A1, COL6A2, COL6A6, COLEC11, COQ5, COX7A1, COX7C, CPA1, CPA4, CPS1, CPXM1, CRABP2, CREB3L1, CREG1, CREM, CRY2, CRYBG3, CRYM, CSDC2, CSF1, CSF1R, CSF2RB, CSF3, CSKMT, CSRNP1, CTNNA3, CTRC, CTSL, CX3CR1, CYBA, CYCS, CYP1B1, CYP4F8, CYP8B1, CYTH4, DAB2IP, DACT1, DAGLA, DAPK3, DCAF16, DCAKD, DCHS1, DCHS2, DCLK1, DCXR, DDC, DDR2, DEFB1, DGKD, DHDDS, DHRS11, DHX33, DIAPH1, DKK2, DLG3, DLGAP4, DMAC1, DMC1, DMTN, DNAAF4, DNAI2, DNAJA4, DNAJC15, DNAJC24, DNASE1, DNASE1L3, DNM1, DOC2B, DOT1L, DPP3, DPYSL5, DRAXIN, DRC11L, DRD2, DRP2, DSG2, DTD2, DUSP2, DYNC2H1, DYNLT4, E2F3, ECH1, EDAR, EEF2K, EEIG1, EFCAB7, EFR3B, EGR2, EGR3, EHD1, EHD4, EIF4EBP1, ELAVL4, ELF4, ELFN1, ELL2, ELMOD1, ELMOD2, EMB, EMCN, EMP1, ENDOU, ENKD1, EPHB2, EPHX2, EPN2, EPS8L3, EREG, ERF, ERRFI1, ESM1, ETS2, EVA1C, EVC2, EYA2, F13A1, F2, FABP5, FAH, FAIM, FAM111A, FAM117B, FAM124B, FAM131B, FAM199X, FAM216B, FAM222A, FAM240A, FANCA, FANCD2, FANK1, FASN, FBLN7, FBXO32, FCER1A, FCHO1, FEZ1, FGD3, FGF10, FGF21, FGG, FHDC1, FIGN, FKBP5, FLNC, FLRT3, FMOD, FN1, FOS, FOSB, FOSL2, FOXD1, FOXO6, FRAS1, FRMD4B, FRMPD3, FRRS1L, FUOM, FZD5, FZD8, G0S2, GABRD, GADD45B, GADD45G, GADL1, GALNT14, GALNT15, GALP, GARIN5A, GATA3, GCAT, GCKR, GDF10, GDF11, GDPD2, GFOD1, GINS2, GJA1, GKAP1, GLRX5, GLYATL2, GNA12, GNA15, GNB4, GNLY, GPER1, GPNMB, GPR153, GPR160, GPR183, GPR35, GPR37, GPRC5A, GPRC5B, GPSM1, GPX2, GRAMD2B, GRID2, GRID2IP, GRIN2C, GRIN3A, GRK7, GRTP1, GRXCR2, GSE1, GSTK1, GTPBP2, HACL1, HAPLN4, HAS1, HBB, HBM, HBZ, HCLS1, HCRT, HECTD4, HEPACAM, HEPH, HEYL, HGF, HIC2, HIGD1B, HINT1, HIVEP2, HMCN1, HMOX1, HOMER2, HOOK2, HS3ST6, HS6ST2, HSD11B1, HSDL2, HSPA1L, HSPH1, HTATIP2, HTR7, HUS1, IFFO2, IFI30, IFITM3, IFNL1, IGSF11, IGSF3, IGSF9B, IL10RA, IL15, IL1R1, IL21R, IL27RA, IL6, INPP4A, INPP5D, INSIG1, IQGAP3, IRAK2, IRF5, IRF8, IRX5, ITGA5, ITGAL, ITGAM, ITGBL1, ITIH3, ITPKC, ITSN1, IYD, KANK4, KBTBD13, KBTBD6, KCNE4, KCNIP3, KCNJ16, KCNK1, KCNK13, KCNK7, KCNN1, KCNQ3, KCNT1, KCNV1, KCP, KCTD16, KDM6B, KERA, KIAA1958, KIF12, KIF21B, KIF24, KIF27, KIF3B, KIF3C, KIT, KLF15, KLF4, KLF6, KLHL10, KLHL25, KLHL3, KLHL30, KLHL38, KLHL40, KLK1, KREMEN1, LAIR1, LAMA3, LAMB3, LAPTM5, LARP1, LAT2, LCP1, LCP2, LDLR, LECT2, LENG9, LEPR, LGI2, LHFPL2, LIN7B, LMNA, LMOD1, LNX2, LOX, LOXL2, LOXL3, LRATD1, LRCH2, LRFN5, LRP2BP, LRRC25, LRRC32, LRRC38, LRRC51, LRRC59, LRRC66, LRRC8B, LRRTM1, LRTM1, LTBP3, LURAP1, LVRN, LY86, LY96, LYPD1, LYSMD2, MAFF, MAG, MAGOH, MAK, MAL, MAML3, MAN2C1, MAP1A, MAP3K14, MAP3K2, MAP3K6, MAP4K1, MAPK6, MAPK8IP1, MAPT, MARVELD1, MASP1, MDM4, MEDAG, MEGF11, MEIOC, MEIOSIN, MERTK, METTL15, MFNG, MGA, MGAM, MGAT5B, MGST2, MICAL1, MICALL1, MICALL2, MICOS13, MICU3, MIDEAS, MIDN, MKX, MLC1, MMP14, MMP19, MMP27, MOB3C, MORN4, MPV17, MPZ, MPZL2, MRC2, MRFAP1, MRGPRF, MRPL24, MRPL52, MRPL58, MRPS10, MRPS21, MSR1, MSRB2, MT-ATP6, MT-CO1, MT-CO2, MT-CO3, MT-CYB, MT-ND3, MT-ND6, MTHFD2, MTMR8, MTR, MVB12B, MYCL, MYCT1, MYH13, MYH15, MYL10, MYL4, MYMK, MYO1F, MYO7A, MYOC, N4BP2, NAALADL2, NALF2, NANOS1, NAT10, NAV3, NCAM1, NCF2, NCKAP1L, NCOR2, NDEL1, NDNF, NDP, NDUFA1, NDUFA5, NDUFAF2, NDUFB2, NDUFB3, NDUFB4, NDUFB5, NDUFS4, NDUFV2, NECTIN1, NEDD4L, NEK3, NEK5, NES, NETO2, NEU3, NFATC1, NFATC4, NFKBIE, NFKBIZ, NHERF1, NHSL1, NHSL2, NHSL3, NKG7, NLGN3, NMNAT1, NOL4L, NOS1, NOSTRIN, NPL, NPR3, NPY, NR4A2, NR4A3, NRIP1, NRN1, NRSN1, NRTN, NRXN1, NSD1, NT5DC2, NT5DC3, NTN3, NUDT16, NUP210, NWD1, OASL, OCIAD2, OLFM3, OLFM4, OPCML, OPTN, OR13H1, OR2K2, OR6J1, ORAI2, OSBPL6, OSGIN1, OSMR, OSR1, OTUB2, OXSM, OXTR, P4HA3, PACRGL, PADI2, PALD1, PALLD, PALM3, PANX1, PANX2, PAPSS2, PAQR7, PAX9, PCDHAC2, PCDHB7, PCDHGA4, PCDHGB5, PCK1, PCK2, PCP4, PCYT1B, PDK4, PDZRN4, PEBP4, PER1, PER2, PEX11G, PGBD5, PGPEP1L, PHGDH, PHLDA1, PHLDA2, PHYHIPL, PIK3AP1, PIK3R5, PIM1, PIN4, PIP4K2B, PITRM1, PKDCC, PKIB, PLA2G4E, PLA2G5, PLAU, PLCB2, PLEKHA6, PLGRKT, PLIN1, PLK3, PLLP, PLP1, PLPP4, PLPPR5, PLXNA1, PLXNA3, PLXNA4, PMEPA1, PML, PMP2, PNCK, PNPLA2, PNPLA3, POLR2K, POMGNT2, POMP, PON1, POU6F2, PPP1R13B, PPP1R1B, PPP1R3B, PPP2R2B, PREX1, PRIMPOL, PRKCA, PRKCD, PRKN, PRMT8, PRR32, PRR5L, PRSS23, PSAT1, PSD2, PSD3, PSME2, PSMG3, PTAFR, PTAR1, PTGER2, PTGIS, PTK2B, PTPMT1, PTPRJ, PTX3, PVALB, RAB20, RAB38, RAB42, RAB6B, RAB7B, RAB9B, RABEPK, RAD9B, RALGPS2, RAP1GAP2, RAPGEF1, RASD2, RASGEF1A, RASGEF1C, RASGRP1, RASGRP4, RASSF10, RASSF2, RBM41, RDH16, RELT, RERGL, RET, RFX3, RGN, RGS1, RGS14, RGS16, RGS2, RGS4, RGS8, RHBDF2, RHOD, RIF1, RIMBP2, RIMS2, RIPPLY1, RNASEH2B, RNF112, RNF125, RNF181, RNF183, RNFT2, ROBO1, ROR2, ROS1, RPL34, RPL36A-HNRNPH2, RPLP2, RPRM, RPS15A, RPS17, RPS23, RPS25, RPS27L, RPS6KA1, RRAD, RRP12, RTL5, RUNX1, RWDD3, RXFP2, RXRG, S100A1, S100A8, S1PR2, SAMD12, SASH3, SATB2, SBNO2, SBSPON, SCAI, SCAP, SCML4, SCN3B, SDC1, SEC61G, SEL1L3, SELENBP1, SEMA3E, SEMA4A, SEPTIN6, SERPINA1, SERPINB2, SERPINE1, SERPINH1, SERTM1, SESN2, SFRP2, SFT2D2, SFXN5, SGK2, SH2D3A, SH3BP2, SH3BP4, SH3BP5, SH3PXD2B, SH3RF2, SH3TC1, SHF, SHISA2, SHISA3, SHISAL1, SHISAL2A, SIGLEC1, SIX6, SKP2, SLC11A1, SLC15A3, SLC16A6, SLC19A2, SLC20A2, SLC22A16, SLC25A2, SLC25A45, SLC29A4, SLC2A5, SLC2A6, SLC35F3, SLC37A4, SLC38A4, SLC41A2, SLC43A1, SLC49A3, SLC4A11, SLC4A2, SLC4A7, SLC5A3, SLC5A4, SLC66A3, SLC6A12, SLC7A1, SLC7A10, SLCO2B1, SLCO4A1, SLIRP, SLIT3, SLPI, SMAD9, SMDT1, SMG1, SMIM5, SMYD1, SMYD2, SNCA, SNCG, SNRPE, SNRPG, SOCS3, SOD1, SOD3, SORCS2, SORCS3, SOX10, SPAG1, SPATA6L, SPATS1, SPCS1, SPECC1, SPEF1, SPHK1, SPIC, SPO11, SPP1, SREBF2, SRXN1, SSC5D, ST6GALNAC4, ST8SIA2, STAB1, STAC2, STC1, STK17B, STKLD1, STMN3, STX11, SUSD1, SYNGAP1, SYNGR3, SYNGR4, SYNJ2, SYP, SYT1, TAFA4, TAFA5, TAL1, TANC2, TBC1D16, TBKBP1, TCAF1, TCHP, TCIM, TCIRG1, TECPR1, TEFM, TEKT3, TEKT5, TENM1, TENT5C, TET1, TET2, TEX12, TEX9, TF, TFAP2A, TFRC, TGFB3, TGM5, THBS1, THBS2, THBS4, THRSP, TIFA, TIGD5, TIMELESS, TIMM21, TIPARP, TKFC, TKTL2, TLE3, TLR2, TLR4, TMC8, TMCC2, TMEM117, TMEM132A, TMEM140, TMEM144, TMEM145, TMEM163, TMEM186, TMEM200C, TMEM220, TMEM51, TMEM69, TMEM98, TMOD2, TNC, TNFSF9, TNMD, TNNT2, TOMM7, TPRKB, TRABD2B, TRAPPC9, TRH, TRIM25, TRIM47, TRIM72, TRIO, TRMT10C, TRNP1, TRPC6, TRPV4, TSPAN32, TSPAN9, TTBK2, TTC7A, TTF2, TTYH3, TUBB1, TUFT1, TYRO3, TYROBP, UBC, UBE2O, UCMA, UCP3, UGT8, ULK4, UNC13D, UNC5B, UQCRFS1, UROC1, USP35, VARS1, VASH2, VIPR1, VPS37B, VSIG4, WDR31, WFIKKN2, WNK1, XCR1, XK, XKR4, XRN1, XRRA1, YPEL3, YPEL4, ZBTB7B, ZC3H12A, ZDBF2, ZDHHC14, ZFAND1, ZFP92, ZFYVE28, ZIC2, ZKSCAN2, ZNF318, ZNF354B, ZNF469, ZNF510, ZNF555, ZNF687, ZNF704, ZNF710, ZNF81, ZNHIT2, ZP2, ZSWIM4

Column: pgen.1009910.s030.xlsx-S14_Table-Unnamed_2
Caption: 1 and Type 2 DEGs between Landrace and Tongcheng pigs during skeletal muscle development (**S14 Table**)  DEGs between Landrace and Tongcheng pigs that are in genomic regions with strong selective sweep signals.(XLSX)  Click here for additional data file
Genes (19): ABTB1, AKR1D1, CASP10, CCDC141, CDK15, CLTB, CREG1, LAMA3, NDEL1, NR4A2, PSTPIP2, RPS27L, RXRG, SATB2, SLC19A2, SYT1, TIMM21, TMEM145, TPMT

Column: pgen.1009910.s026.xlsx-S10_Table-Unnamed_2
Caption: different expression trajectories across skeletal muscle development between the two breeds (Type 2 DEGs, **S10 Table**)  Type 2 DEGs.(XLSX)  Click here for additional data file
Genes (188): ACADM, ACAT1, ACBD7, ACSM5, ACTN3, ADARB1, ADCY1, ADSS1, AKR1D1, ALDH2, APIP, ARHGAP35, ARIH2, ARMCX1, ASIC3, ATP2A1, ATP5MK, ATP5PF, ATP5PO, ATXN1, B2M, BCL2L13, BDH1, BIN1, BPGM, BUD31, CACNB1, CACNG8, CAMK2A, CARNS1, CASQ1, CCDC28A, CCDC89, CDC34, CDKN2C, CES3, CHPT1, CLIC5, CLTB, COLEC11, COX7C, CREG1, DCAF8, DEFB1, DIAPH1, DMAC1, DOT1L, DTD2, EEF2K, EGF, ELOC, EPN2, FAM162A, FBXO40, FCER1A, FEM1A, FIS1, FSD2, GADL1, GFOD1, GLYATL2, GRID2IP, HCLS1, HCN2, HEPACAM, HINT1, HOMER1, HSPA1L, HTATIP2, IKBKG, IL15, ILRUN, INO80C, INSYN1, KAT2B, KIAA0408, KIF1C, KIT, LACTB2, LDB3, LECT2, LMBRD1, LRRC20, LRRC66, LYSMD2, MACROD1, MALSU1, MAP1LC3B, MAP3K10, MAPK6, MAPKAPK2, MAPT, MLXIP, MRFAP1, MRPL52, MRPS21, MRPS25, MSRB3, MT-ATP6, MT-CO2, MT-CO3, MT-CYB, MT-ND3, MYH13, MYOM1, MYPN, MYPOP, NDUFA1, NDUFB2, NDUFB3, NDUFB4, NDUFB5, NDUFS4, NDUFS5, NDUFV2, NETO2, NEURL1, NFIX, NFU1, NOS1, NT5DC3, NTN3, NUDT16, OPTN, OXSM, PDCD5, PDZD9, PHKA1, PHKG1, PIP4K2B, PLA2G4E, PLGRKT, PLPP4, PMPCB, PNCK, POMP, PPP1R14C, PRKAB2, PRKAG3, PRKCA, PSMA3, PTGER2, RAF1, RALGAPA2, RAPGEF1, RDH14, RNF157, RPS27L, RXRA, SAR1B, SEMA4D, SHISA2, SLC37A4, SLC9A2, SLIRP, SMYD2, SPATS1, SPOCK2, SS18L2, STAU2, STK40, STRN4, SVIL, SYNPO, TENT5C, TEX2, TEX9, TIMM21, TMEM117, TMEM126A, TNNI2, TOMM7, TPMT, TPRKB, TRAPPC2B, TRIM72, TRIP10, UBL5, UROC1, USP28, WSB2, XK, ZBTB7A, ZBTB7B, ZFP92, ZFYVE28, ZNF219, ZNF333
